Paper: PMC7917259
Gene lists read by software from the paper's tables and supplementary files (Rummagene). Names were converted to human gene symbols, whatever the organism studied; row order is not kept.

Column: fonc-10-606400.nxml--Gene_symbol
Caption: The most studied genes in the publications were BRCA1, BRCA2, TP53, EGFR, and MLH1 (**Table 1**)  List of top 20 genes reported in the abstracts of publications on cancer genetics and genomics in AfricaBRCA1BRCA2TP53EGFRMLH1KRASBRAFXPARETNPM1NLRP7APCJAK2MSH2ABCB1GSTT1MGMTRB1WT1MDM2
Genes (20): MLH1 KRAS WT1 APC NPM1 ABCB1 NLRP7 MDM2 EGFR BRCA1 RB1 RET JAK2 GSTT1 MGMT BRCA2 XPA BRAF TP53 MSH2
